Gene lists read by software from the paper's tables and supplementary files (Rummagene). Names were converted to human gene symbols, whatever the organism studied; row order is not kept.

Genes (17): FAU, HTR1E, RPS13, RPS15, RPS16, RPS17, RPS18, RPS19, RPS20, RPS21, RPS23, RPS24, RPS25, RPS26, RPS27, RPS28, RPS29
Column: mmc1.docx-16-NO

Paper: PMC13769329
